Paper: PMC11059509
Gene lists read by software from the paper's tables and supplementary files (Rummagene). Names were converted to human gene symbols, whatever the organism studied; row order is not kept.

Column: mmc3.xlsx-Tabelle1-Gene_expression_levels_in_endothelial_cells_detected_by_10X_Chromium_and_BD_Rhapsody_in_individual_samples
Genes (2420): A2M ABCA1 ABCA6 ABCA7 ABCA8 ABCB1 ABCC2 ABCC9 ABCD2 ABCG2 ABHD18 ABI3BP ABL2 ACAA2 ACAP1 ACE ACKR1 ACKR3 ACOT7 ACP3 ACP5 ACSL4 ACSL6 ACTA2 ACTG2 ACVR1C ACVRL1 ACY3 ADA ADA2 ADAM12 ADAM19 ADAM23 ADAM28 ADAM8 ADAMDEC1 ADAMTS1 ADAMTS17 ADAMTS2 ADAMTS4 ADAMTS5 ADAMTS6 ADAMTS8 ADAMTS9 ADAMTSL4 ADAMTSL5 ADAP2 ADCY3 ADCY4 ADCY7 ADCYAP1 ADGRA2 ADGRE2 ADGRE5 ADGRF3 ADGRF5 ADGRG1 ADGRG5 ADGRG6 ADGRL1 ADGRL2 ADGRL4 ADH1B ADHFE1 ADIRF ADM ADM5 ADRA2A ADRB1 ADRB2 AEBP1 AFF3 AGAP2 AGR2 AGT AIF1 AIM2 AKAP12 AKAP5 AKNA AKR1C1 AKR1C3 ALAS2 ALDH1A1 ALDH1A3 ALKAL1 ALKAL2 ALOX5 ALPL AMDHD1 AMMECR1 AMY2B ANGPT1 ANGPT2 ANGPTL1 ANKEF1 ANKRD28 ANKRD36 ANKRD36B ANKRD36C ANKRD37 ANKRD40CL ANKRD49 ANKS1B ANKZF1 ANO1 ANPEP ANXA1 ANXA2R ANXA3 AOAH AOC1 AOC3 AOPEP AP3M2 AP4S1 APBA2 APLNR APOBEC3A APOBEC3D APOBEC3G APOBEC3H APOC1 APOD APOE APOLD1 APP AQP1 AQP3 AQP9 ARAP2 ARC AREG ARG2 ARHGAP10 ARHGAP19 ARHGAP24 ARHGAP30 ARHGAP42 ARHGAP9 ARHGEF15 ARHGEF9 ARID3B ARK2C ARL4A ARL4C ARL4D ARL5B ARRDC5 ARSG ASPM ASPN ATAD2 ATAD5 ATF3 ATF7IP2 ATG2A ATP1A2 ATP1A3 ATP1B1 ATP1B2 ATP2A3 ATP6V0D2 ATP6V1C2 ATP6V1E2 ATP6V1G3 ATP8A1 ATR ATXN7L1 AURKA AUTS2 AVPR1A AXL AZGP1 B2M B3GALT2 B3GNT5 B3GNT7 B4GALT4 BACH2 BANK1 BASP1 BATF BCAS4 BCAT1 BCL11A BCL11B BCL2A1 BCO2 BDKRB2 BEST1 BEX5 BGN BHLHE41 BICDL1 BIRC3 BLK BLM BMAL1 BMP2K BMP4 BMPR2 BMX BORCS5 BRCA2 BRICD5 BTG1 BTK BTLA BTN2A2 BTNL9 BUB1 BUB1B C11orf21 C11orf96 C12orf42 C16orf54 C17orf67 C18orf54 C1QA C1QB C1QC C1QTNF1 C1QTNF3 C1R C1S C1orf162 C1orf216 C21orf91 C2CD2L C2CD3 C2CD4A C2CD4B C3 C3AR1 C3orf62 C5AR1 C7 CA10 CA2 CA4 CACNA1I CACNB1 CADM3 CADPS CALB2 CALCRL CALD1 CALHM6 CALY CAMK2G CAMK2N1 CAMK4 CAPN12 CAPN15 CAPRIN2 CARD11 CARMIL2 CASKIN2 CASQ2 CASS4 CATSPER1 CATSPERB CAV1 CAVIN1 CAVIN2 CAVIN3 CBLN1 CCDC102B CCDC141 CCDC146 CCDC152 CCDC170 CCDC18 CCDC191 CCDC3 CCDC69 CCDC71L CCDC80 CCDC88A CCDC88B CCK CCL14 CCL17 CCL18 CCL19 CCL2 CCL20 CCL21 CCL22 CCL23 CCL28 CCL3 CCL3L1 CCL4 CCL4L2 CCL5 CCL8 CCN1 CCN2 CCN4 CCND1 CCNE2 CCNI2 CCR1 CCR2 CCR4 CCR5 CCR6 CCR7 CCRL2 CCSAP CD101 CD109 CD14 CD160 CD163 CD163L1 CD177 CD19 CD1A CD1C CD1E CD2 CD200 CD200R1 CD207 CD22 CD226 CD24 CD244 CD247 CD248 CD27 CD28 CD300A CD300E CD33 CD34 CD36 CD38 CD3D CD3E CD3G CD4 CD40LG CD5 CD55 CD6 CD68 CD69 CD7 CD70 CD72 CD74 CD79A CD79B CD83 CD84 CD86 CD8A CD8B CD8B2 CD93 CD96 CDC14A CDC25B CDCA2 CDCA7 CDH13 CDH5 CDH6 CDHR1 CDK15 CDK5R1 CDK6 CDKN1C CDKN2A CDKN2D CEACAM1 CEBPD CEMIP2 CENPE CENPF CENPK CENPL CENPM CENPQ CENPU CEP112 CEP120 CEP126 CEP128 CEP135 CEP152 CEP162 CEP19 CEP290 CEP295 CEP55 CEP72 CEP78 CEP85L CEP97 CES1 CFAP44 CFAP53 CFD CFH CFP CFTR CGA CGAS CH25H CHD7 CHI3L2 CHIT1 CHML CHMP1B CHN1 CHRM3 CHRNA1 CIITA CISH CITED1 CITED2 CKAP2 CKB CKS2 CLDN1 CLDN10 CLDN11 CLDN3 CLDN4 CLDN5 CLEC10A CLEC12A CLEC14A CLEC2D CLEC4E CLEC5A CLEC7A CLEC9A CLIC3 CLIC5 CLIP4 CLMP CLN8 CLNK CLSPN CLSTN2 CLU CMC1 CMKLR1 CNKSR2 CNKSR3 CNN1 CNN2 CNN3 CNR2 CNTD1 CNTN1 CNTNAP3B COL12A1 COL14A1 COL15A1 COL17A1 COL18A1 COL1A1 COL1A2 COL21A1 COL3A1 COL4A1 COL4A2 COL4A3 COL5A1 COL5A2 COL5A3 COL6A1 COL6A2 COL6A3 COL8A1 COLGALT2 COQ7 CORO7 COX4I2 COX7A1 COXFA4L2 COXFA4L3 CP CPA3 CPE CPLANE1 CPM CPNE5 CPNE7 CPVL CPXM2 CR1 CR2 CRABP2 CREB5 CREM CRHBP CRIM1 CRIP2 CRISP3 CRISPLD2 CRPPA CRTAM CRYAB CRYM CSF1 CSF1R CSF2 CSF2RA CSF2RB CSF3 CSF3R CSKMT CSPG4 CSRP2 CST3 CST7 CSTA CTC1 CTLA4 CTNNAL1 CTSB CTSD CTSG CTSK CTSL CTSS CTSW CX3CL1 CX3CR1 CXCL1 CXCL10 CXCL11 CXCL12 CXCL13 CXCL14 CXCL16 CXCL17 CXCL2 CXCL3 CXCL5 CXCL6 CXCL8 CXCL9 CXCR2 CXCR3 CXCR4 CXCR5 CXCR6 CYB5D2 CYBB CYFIP2 CYGB CYP1B1 CYP26A1 CYP26B1 CYP3A5 CYP4B1 CYP4F22 CYP4F8 CYSLTR1 CYSLTR2 CYTH4 CYTL1 CYYR1 DAAM2 DAB2 DAPK2 DAPP1 DBF4 DCAF4L1 DCN DCP1B DDIT4 DDR2 DDX54 DEFB1 DENND1C DENND3 DEPP1 DERL3 DES DGKA DGKD DGKE DGKH DHFR2 DHRS9 DHX38 DIO2 DIPK1C DIPK2B DIS3L2 DISP1 DLC1 DLGAP5 DLK2 DLL1 DLL4 DMAP1 DMD DMTF1 DMXL2 DNAAF1 DNAH1 DNAH8 DNAJB1 DNAJB4 DNAJC27 DNASE1 DNASE1L3 DND1 DOCK11 DOCK2 DOCK9 DOK3 DPF3 DPP4 DPT DPY19L2 DRAXIN DRC2 DSC3 DST DSTYK DTHD1 DUS1L DUSP10 DUSP2 DUSP4 DUSP5 DUSP6 DYNC2I1 DYNLT2 E2F3 EBF1 ECM2 ECRG4 ECSCR EDIL3 EDN1 EDNRA EDNRB EDRF1 EED EEIG1 EFCAB10 EFEMP1 EFHD1 EFNB2 EGFL6 EGFL7 EGFLAM EGFR EGLN3 EGR1 EGR2 EGR3 EHD1 EHD2 EHD4 EHF ELF3 ELK3 ELN EMC1 EMCN EMILIN1 EMP1 EMP3 ENC1 ENG ENPEP ENPP2 ENTPD1 ENTPD5 EOMES EPAS1 EPB41L1 EPB41L2 EPHA1 EPHA3 EPHA4 EPHB6 EPS8 EPSTI1 ERBB3 EREG ERG ERICH1 ERO1B ERP27 ERRFI1 ERV3-1 ESAM ESM1 ESR1 ETS2 ETV1 ETV3 EVI2A EVI2B EXOC3L2 EYS EZH2 F13A1 F2R F3 F8 FABP4 FABP5 FADS3 FAM107A FAM110D FAM161A FAM162B FAM167B FAM177B FAM184A FAM241A FAM3B FAM3D FAM43A FAM53B FAM53C FAM78A FANCI FANCM FASLG FASTKD2 FAT4 FBF1 FBLN1 FBLN2 FBLN5 FBLN7 FBN1 FBXO31 FBXO32 FBXO47 FCAR FCER1A FCER1G FCGBP FCGR1A FCGR2A FCGR2B FCGR3A FCMR FCN1 FCN3 FCRL1 FCRL2 FCRL3 FCRL5 FCRL6 FCRLA FEN1 FER FERMT3 FFAR2 FFAR3 FGD2 FGD3 FGF18 FGF7 FGF9 FGFBP1 FGFBP2 FGL2 FGR FHL1 FHL2 FHL5 FILIP1 FILIP1L FJX1 FLACC1 FLNA FLRT2 FLRT3 FLT1 FLT4 FMNL1 FMO2 FN1 FOLH1 FOLR2 FOS FOSB FOXA1 FOXC1 FOXC2 FOXF1 FOXI1 FOXP3 FOXQ1 FOXS1 FPR1 FPR3 FRMD3 FRMD4B FRY FRZB FSAF1 FSCN1 FSIP1 FTH1 FTL FXYD1 FXYD6 FXYD7 FYCO1 FZD3 FZD4 FZD7 G0S2 GAB3 GABRE GABRP GADD45A GADD45B GADD45G GAL3ST4 GALC GALM GALNT15 GALNT6 GAPT GAS7 GASK1B GATA2 GATA3 GBP1 GBP2 GBP4 GBP5 GCNA GCNT2 GCSAM GCSAML GDF11 GDF15 GDF6 GEM GFI1 GFOD1 GFPT2 GGACT GGT5 GIMAP1 GIMAP5 GIMAP8 GINS4 GJA1 GJA4 GJA5 GJB2 GJC1 GK GLCCI1 GLIPR1 GLUL GLYATL2 GMNN GNAO1 GNB5 GNG11 GNG2 GNLY GNRH1 GOLGA7B GOLM1 GP2 GP6 GPANK1 GPAT3 GPATCH11 GPC3 GPIHBP1 GPM6A GPM6B GPNMB GPR132 GPR146 GPR155 GPR171 GPR174 GPR18 GPR183 GPR19 GPR34 GPR65 GPR68 GPR82 GPR84 GPRASP1 GPRC5A GPRC5B GPRIN3 GPSM2 GPX2 GPX3 GPX7 GRAMD1B GRAP2 GRB10 GRK6 GRM3 GRN GRPEL2 GSDMB GSN GSTA1 GSTM2 GUCY1A1 GUCY1A2 GUCY1B1 GXYLT1 GYPC GZF1 GZMA GZMB GZMH GZMK GZMM H1-0 H1-3 H1-5 H2AC11 H2AC21 H2BC15 H2BC21 H2BC26 H2BC3 H3C1 H4C1 H4C16 HACD4 HAMP HAS2 HASPIN HAUS3 HAVCR2 HBA1 HBA2 HBB HBEGF HCAR2 HCAR3 HCK HCST HDAC7 HDC HEATR9 HECW2 HEG1 HELB HELLS HENMT1 HEPACAM2 HERC5 HES1 HES5 HEXIM1 HEY1 HGF HIC1 HIGD1B HILPDA HIVEP3 HLA-DMA HLA-DMB HLA-DOB HLA-DPA1 HLA-DPB1 HLA-DQA1 HLA-DQA2 HLA-DQB1 HLA-DQB2 HLA-DRA HLA-DRB1 HLA-DRB5 HLF HLX HMCN1 HMMR HMOX1 HNRNPLL HOOK2 HOPX HOXB13 HOXB4 HOXD9 HPGD HPGDS HPSE2 HRH2 HS3ST1 HS3ST3B1 HSD17B13 HSPA1A HSPA1B HSPA1L HSPA2 HSPA6 HSPB6 HSPG2 HSPH1 HTRA1 HTRA3 HTRA4 HUS1B HVCN1 HYAL2 IBA57 ICAM1 ICAM2 ICAM4 ICOS ID1 ID2 ID3 ID4 IDO1 IER3 IER5L IFFO2 IFI27 IFI30 IFI44L IFI6 IFIT1 IFIT2 IFIT3 IFITM3 IFNG IFNL1 IGF1 IGFBP2 IGFBP3 IGFBP4 IGFBP5 IGFBP6 IGFBP7 IGLL5 IGSF6 IKBKE IKZF2 IKZF3 IKZF4 IL10 IL10RA IL11RA IL12RB1 IL12RB2 IL13 IL17A IL17F IL17RB IL18 IL18R1 IL18RAP IL1A IL1B IL1R2 IL1RN IL2 IL21R IL23A IL23R IL27RA IL2RA IL2RB IL2RG IL32 IL33 IL33R IL3RA IL4I1 IL5RA IL6 IL7R IL9R ILDR2 INHBA INHBB INMT INPP4A INPP4B INSIG1 INSL3 INSR INTS6L IP6K1 IPCEF1 IQCN IRAG1 IRAG2 IRAK3 IRF4 IRF8 IRF9 IRS2 IRX2 ISG15 ISG20 ISL1 ISLR ISYNA1 ITGA1 ITGA2 ITGA4 ITGA5 ITGA6 ITGA7 ITGA8 ITGAL ITGAM ITGAX ITGB2 ITGB6 ITGB7 ITIH5 ITK ITM2A ITM2C ITPR3 ITPRIP ITPRIPL1 JADE2 JAG1 JAG2 JAK3 JAKMIP1 JAKMIP2 JAM2 JAML JCAD JCHAIN JUN KANK2 KANK3 KBTBD8 KCNA3 KCNAB1 KCNAB2 KCNC2 KCNC4 KCNE3 KCNE4 KCNH2 KCNJ2 KCNJ8 KCNK17 KCNK5 KCNMA1 KCNN3 KCNQ3 KCTD12 KCTD13 KCTD16 KDM6B KDR KIAA0586 KIF18A KIF20B KIF21B KIF22 KIF5C KIFC1 KIR2DL4 KIR3DL2 KIT KITLG KLF12 KLF2 KLF4 KLHL23 KLHL6 KLK11 KLK2 KLK3 KLK4 KLKB1 KLRB1 KLRC1 KLRC2 KLRC3 KLRC4 KLRD1 KLRF1 KLRG1 KLRK1 KMO KNL1 KNTC1 KPNA2 KRT1 KRT13 KRT14 KRT15 KRT16 KRT17 KRT18 KRT19 KRT23 KRT4 KRT5 KRT7 KRT81 KRT86 KSR1 KYNU L1CAM LAG3 LAIR1 LAIR2 LAMA2 LAMA4 LAMB1 LAMB3 LAMC3 LAMP3 LASP1NB LAT LAT2 LAX1 LAYN LCK LCN2 LDAH LDB2 LDB3 LDHC LDLR LDLRAD4 LEF1 LEPR LETM2 LGALS1 LGALS2 LGALS3BP LGI4 LGMN LHFPL6 LIAS LIF LIFR LIG3 LILRA5 LILRB1 LILRB2 LILRB4 LIMCH1 LMCD1 LMNA LMNB1 LMO2 LMO4 LMOD1 LMOD3 LPAR5 LPAR6 LPCAT1 LPCAT4 LPIN1 LPL LRATD1 LRG1 LRP1 LRP8 LRRC17 LRRC2 LRRC26 LRRC32 LRRC37A2 LRRC63 LRRC8C LRRIQ3 LRRK2 LRRN3 LRTM3 LST1 LTA LTB LTBP1 LTBP2 LTBP4 LTC4S LTF LTK LUM LXN LY6D LY86 LY9 LYAR LYVE1 LYZ LZTS1 MAF MAFB MAK16 MAL MALL MAMDC2 MAOB MAP1B MAP3K20 MAP3K7CL MAP4K1 MAP4K2 MAP7D3 MAP9 MARCHF1 MARCHF9 MARCKS MARCO MATK MATN2 MBNL3 MBOAT1 MCAM MCEMP1 MCF2L2 MCOLN2 MCTP1 MCUB MDGA1 MDK MDN1 MECOM MED17 MEDAG MEF2C MEI1 MEIS2 MEOX1 MESP1 MET METRNL METTL16 METTL21A METTL8 MFAP3 MFAP4 MFGE8 MFSD12 MGLL MGP MGST1 MIGA2 MITF MKI67 MKNK1 MKX MLC1 MLKL MLPH MME MMP10 MMP12 MMP19 MMP2 MMP23B MMP7 MMP9 MMRN1 MMRN2 MNDA MORC1 MORN3 MPEG1 MPHOSPH9 MPZL3 MRC1 MRE11 MREG MRGPRF MROH8 MRTFB MS4A1 MS4A2 MS4A4A MS4A6A MS4A7 MSANTD3 MSC MSMB MSMO1 MSR1 MSRB3 MSX1 MT-CO1 MT-CYB MT-ND3 MT-ND4 MT1A MT1B MT1E MT1F MT1G MT1H MT1M MT1X MT2A MTMR1 MTO1 MTRFR MTX3 MUC4 MVB12B MX1 MX2 MXD1 MXRA5 MXRA8 MYBL1 MYC MYCT1 MYH11 MYL9 MYLK MYO19 MYO1B MYO1F MYO1G MYO7A MYOM2 MZB1 N4BP2 NABP1 NAF1 NAIP NAMPT NBPF12 NCAM1 NCAPD3 NCAPH NCF1 NCF2 NCKAP1L NCOA7 NCOR2 NCR1 NCR3 NDNF NECTIN3 NEDD4L NEFH NEGR1 NELFCD NELL2 NEMP2 NES NET1 NEURL1B NEXN NFASC NFATC1 NFATC2 NFE2 NFE2L3 NFKB1 NFKBIA NFKBID NFKBIZ NHERF2 NHS NIBAN3 NID1 NIPAL3 NKG7 NKX3-1 NLRC3 NLRC5 NLRP1 NLRP2 NLRP3 NMU NMUR1 NNMT NOS3 NOSTRIN NOTCH1 NOTCH3 NOTCH4 NOVA2 NOX5 NPAS3 NPC2 NPIPB5 NPL NPPC NPY NPY1R NR2F1 NR2F2 NR4A2 NR4A3 NR5A2 NRARP NREP NRGN NRIP2 NRK NRN1 NRP1 NRP2 NSG1 NSUN6 NT5C NTM NTRK2 NTRK3 NUAK1 NUDT15 NUF2 NUFIP1 NUGGC NUP210 NUPR1 NUSAP1 OAS1 OASL OGFRL1 OGG1 OGN OLFM1 OLFM4 OLFML3 OLR1 OMG OPRM1 OR11G2 OR2A25 OR4D1 OR51E1 OR51E2 ORAI2 ORM2 OSBPL1A OSBPL3 OSM OSMR OSR2 OTOA OTUD1 OXNAD1 P2RX1 P2RX5 P2RX7 P2RY10 P2RY13 P2RY14 P2RY8 PABIR3 PACSIN1 PAG1 PAGE4 PAGE5 PAK1IP1 PAK3 PALLD PALMD PAPOLG PAQR5 PARP15 PARP16 PARP8 PASK PATL2 PAX5 PBX4 PCDH10 PCDH12 PCDH17 PCDH18 PCDH7 PCDH9 PCED1B PCGF6 PCLAF PCNX2 PCOLCE PCP4 PCSK5 PCSK7 PDCD1 PDE2A PDE3A PDE3B PDE4A PDE4D PDE5A PDE7A PDGFB PDGFD PDGFRA PDGFRB PDK1 PDK4 PDLIM1 PDLIM3 PDP2 PDZD2 PDZK1IP1 PEAK1 PECAM1 PEG10 PERP PEX26 PFKFB3 PGBD4 PGBD5 PGC PGF PGGHG PGLYRP2 PGM2L1 PGM5 PGR PHACTR1 PHF19 PHLDA1 PHLDA2 PHTF2 PI15 PI16 PI3 PIANP PIEZO2 PIF1 PIGR PIK3CD PIK3CG PIK3R1 PIK3R3 PIK3R5 PILRA PIM2 PKHD1L1 PKIB PKP4 PLA2G2A PLA2G5 PLAAT5 PLAC8 PLAC9 PLAG1 PLAT PLAU PLAUR PLCB2 PLCE1 PLCG1 PLCG2 PLCL1 PLCXD2 PLD4 PLEK PLEKHB1 PLEKHG1 PLEKHG2 PLEKHG7 PLIN2 PLK2 PLK3 PLN PLPP1 PLPP3 PLPP6 PLS3 PLTP PLVAP PLXDC1 PLXDC2 PLXNA2 PLXNA3 PLXNC1 PLXND1 PMAIP1 PMEPA1 POC1B PODXL POFUT2 POLA1 POLG2 POLH POLR1E POLR1F POLR3E POP1 POSTN POU2AF1 POU2F1 POU2F2 POU3F1 PPARG PPIAL4G PPIF PPM1N PPP1R12B PPP1R14A PPP1R16B PPP1R1B PPP2R2B PRAC1 PRAG1 PRCP PRDM1 PRDM8 PRELP PREX2 PRF1 PRIM2 PRKAR2B PRKCB PRKCE PRKCQ PRKG1 PRKX PRMT9 PROCR PROK2 PROSER3 PROX1 PRR11 PRR5L PRRX1 PRSS23 PRSS57 PSAP PSCA PSD3 PSD4 PSMA6 PSTPIP1 PSTPIP2 PTAFR PTCH2 PTGDR PTGDS PTGER2 PTGER4 PTGIS PTGS1 PTGS2 PTH1R PTN PTP4A3 PTPN14 PTPN22 PTPN7 PTPRB PTPRE PTPRF PTPRG PTTG1 PTX3 PUS7L PYHIN1 QTMAN RAB27B RAB30 RAB33A RAB37 RAB3A RAB3B RABEPK RAD51D RADX RAI14 RALGPS2 RAMP1 RAMP2 RAMP3 RAPGEF4 RAPGEF5 RARG RARRES1 RARRES2 RASA3 RASA4 RASAL3 RASD1 RASGEF1A RASGEF1B RASGRF2 RASGRP1 RASGRP2 RASGRP3 RASIP1 RASL11A RASL12 RASSF2 RASSF4 RASSF6 RASSF9 RBBP8 RBL1 RBM28 RBM38 RBM43 RBMS3 RBP1 RBP5 RBP7 RCAN1 RCAN2 RCL1 RDH10 RDH11 REC8 REG4 REM1 REM2 RERG RERGL RETN RFLNB RFWD3 RGCC RGL4 RGP1 RGPD2 RGPD5 RGS1 RGS13 RGS16 RGS2 RGS3 RGS5 RGS9 RHBDD1 RHBDF2 RHEX RHOB RHOH RHOV RINL RIPOR2 RLN1 RNASE1 RNASE6 RND1 RND3 RNF122 RNF125 RNF144B RNF152 RNF157 RNF166 RNF222 RNF39 RNPC3 ROBO4 RORA RORB RPGR RPS6KA5 RRAD RRM2 RSAD2 RSKR RSPO3 RTKN2 RUBCNL RUFY2 RUNX1 RUNX1T1 RUNX2 RUNX3 RUVBL2 RYR1 S100A12 S100A14 S100A2 S100A8 S100A9 S100B S100P S1PR1 S1PR3 S1PR4 S1PR5 SAA1 SAA2 SAAL1 SACS SAG SAMD3 SAMD9 SAMD9L SAMHD1 SAMSN1 SARDH SASH3 SAT1 SAXO6 SBK1 SBNO2 SCAPER SCART1 SCD SCD5 SCGB1A1 SCGB3A1 SCIN SCML4 SCN7A SCRG1 SCUBE1 SCUBE2 SCX SDC2 SDC4 SDR42E2 SDS SEC11C SEC14L6 SELE SELENOK SELENOP SELL SELP SELPLG SEMA3D SEMA3G SEMA4A SEMA5A SEMA6A SEMA6D SEPTIN11 SEPTIN4 SERPINA1 SERPINB11 SERPINB2 SERPINB3 SERPINB9 SERPINE1 SERPINE2 SERPINF1 SERPING1 SERPINH1 SESN2 SETBP1 SFI1 SFMBT2 SFN SFRP1 SFRP4 SFTPA2 SGIP1 SGK1 SH2D1A SH2D1B SH2D2A SH2D6 SH3BP1 SH3BP5 SHANK3 SHE SHISAL2A SHROOM1 SHROOM4 SIGLEC1 SIGLEC10 SIGLEC8 SIGMAR1 SIRAL2 SIRPG SIRT7 SKAP1 SLA SLA2 SLAMF1 SLAMF6 SLAMF7 SLC11A1 SLC12A2 SLC14A1 SLC16A10 SLC16A3 SLC16A6 SLC16A7 SLC18A2 SLC1A3 SLC20A1 SLC25A25 SLC25A44 SLC25A45 SLC25A53 SLC26A4 SLC2A5 SLC2A6 SLC30A4 SLC38A11 SLC40A1 SLC43A2 SLC45A3 SLC4A1 SLC4A10 SLC4A4 SLC4A7 SLC51B SLC5A3 SLC6A1 SLC6A20 SLC6A6 SLC7A11 SLC7A2 SLC7A5 SLC8A1 SLC8A3 SLC9A9 SLC9B2 SLCO2A1 SLCO2B1 SLF1 SLFN11 SLFN12L SLFN13 SLIT3 SLITRK5 SLPI SMAD1 SMC4 SMC6 SMPD3 SNAI1 SNAPC1 SNCG SNTB1 SNURF SNX10 SNX31 SOAT2 SOCS1 SOCS3 SOD2 SOD3 SORBS2 SORD SOST SOX17 SOX18 SOX4 SOX7 SOX9 SP140 SP140L SPARC SPARCL1 SPEF2 SPI1 SPIB SPINK2 SPINK5 SPMIP6 SPN SPOCK1 SPOCK2 SPOCK3 SPON2 SPOUT1 SPP1 SPRED1 SPRY1 SPRY2 SPRY4 SPSB1 SPTBN1 SRGAP3 SRGN SSTR1 SSTR2 SSUH2 ST3GAL1 ST3GAL2 ST3GAL5 ST6GALNAC6 ST8SIA1 STAB1 STAG3 STAM2 STAP1 STAT1 STAT4 STC1 STEAP2 STEAP4 STIL STK10 STMN1 STX2 SULF1 SUSD3 SUV39H1 SYCP2 SYNE1 SYNGR3 SYNM SYNPO SYNPO2 SYP SYT1 SYT11 SYTL2 SYTL3 TACC3 TACR1 TACSTD2 TAF1L TAF3 TAGAP TAGLN TAL1 TAMALIN TASL TBC1D10C TBC1D19 TBC1D2B TBCE TBX19 TBX2 TBX21 TBX3 TBXAS1 TCAF2 TCF21 TCF4 TCF7 TCHH TCHP TCIM TCL1A TDO2 TDP1 TEK TENM1 TENT5A TENT5C TESPA1 TEX9 TFCP2L1 TFEC TFF1 TFF3 TFPI TFPI2 TFRC TGFB1I1 TGFB2 TGFB3 TGFBI TGFBR2 TGFBR3 TGM2 TGM4 THADA THAP2 THBD THBS1 THBS2 THEM4 THEMIS THEMIS2 THSD4 THSD7A THY1 TIAM1 TIE1 TIGIT TIMP1 TIMP3 TINAGL1 TIPARP TIPE1 TK1 TLE4 TLR2 TLR4 TLR6 TM4SF1 TM4SF18 TMC8 TMED8 TMEFF2 TMEM106A TMEM131L TMEM154 TMEM156 TMEM171 TMEM176A TMEM176B TMEM200A TMEM204 TMEM213 TMEM233 TMEM236 TMEM260 TMEM71 TMEM81 TMEM88 TMIGD2 TMOD2 TMPRSS11E TMPRSS2 TMPRSS3 TMSB4X TMTC1 TNC TNF TNFAIP2 TNFAIP3 TNFAIP6 TNFRSF10A TNFRSF10D TNFRSF12A TNFRSF13B TNFRSF13C TNFRSF18 TNFRSF25 TNFRSF4 TNFRSF9 TNFSF13B TNFSF14 TNFSF15 TNFSF4 TNFSF8 TNFSF9 TNIK TNIP2 TNIP3 TNS1 TNXB TOGARAM2 TOP2A TOX TOX2 TPM1 TPM2 TPPP3 TPRG1 TPSAB1 TPSB2 TPSD1 TPSG1 TPX2 TRABD2A TRAF1 TRAF3IP3 TRAF5 TRANK1 TRAT1 TREM1 TREM2 TRERF1 TRIB1 TRIM29 TRMT2B TRPM2 TRPM8 TRUB1 TSC22D1 TSC22D2 TSEN54 TSFM TSHZ2 TSPAN1 TSPAN18 TSPAN2 TSPAN32 TSPAN7 TSPAN8 TSPOAP1 TSPYL2 TSPYL4 TTBK2 TTC16 TTC27 TTC9 TTF1 TTLL9 TTN TUBA1A TUBA4A TUBB2A TUBB2B TXK TXLNB TYMP TYMS TYROBP UACA UBASH3A UBD UBE2C UBXN11 UBXN8 UCP2 ULBP2 UMAD1 UNC45B UNC5C UPK1A UPP1 USP36 UTS2 VAC14 VAMP1 VAMP5 VASH1 VASN VAV3 VCAM1 VCAN VCPKMT VDR VEGFA VEGFC VGLL3 VIM VMO1 VPREB3 VPS37B VSIG4 VSTM4 VTI1A VWA1 VWA5A VWF WDFY2 WDR25 WDR53 WDR74 WDR76 WDR89 WEE1 WFDC1 WFDC2 WIF1 WIPF3 WNT10A WNT10B WTIP WWTR1 XAF1 XCL1 XCL2 ZAP70 ZBP1 ZBTB24 ZBTB25 ZBTB32 ZC3H12A ZC3H12D ZC3H8 ZCCHC18 ZCWPW1 ZDBF2 ZEB1 ZEB2 ZFAND2A ZFP14 ZFP36 ZFP36L1 ZFP69 ZFYVE28 ZKSCAN5 ZMAT1 ZNF101 ZNF107 ZNF117 ZNF12 ZNF165 ZNF234 ZNF236 ZNF257 ZNF26 ZNF276 ZNF331 ZNF335 ZNF345 ZNF354B ZNF385D ZNF420 ZNF484 ZNF493 ZNF528 ZNF552 ZNF570 ZNF600 ZNF605 ZNF621 ZNF66 ZNF675 ZNF683 ZNF708 ZNF726 ZNF780B ZNF793 ZNF80 ZNF827 ZNF829 ZNF831 ZNF891 ZSCAN25 ZSCAN29 ZSWIM4 ZXDB
